Source: Rummagene, which extracts columns of genes from supplementary tables. Genes are given as human symbols even where the study used another organism, and not in the table's order.

Genes (26): ACKR2 ARHGEF15 ATP5PF BAG6 C2 C3 C4A C5 C6 C6orf47 C7 C9 CD80 CENPX CLIC1 DIO2 F2 F3 F8 F9 GPANK1 MAB21L3 MSH5 NDUFA2 PLEKHM1 UBA7
Column: 41467_2026_78024_MOESM2_ESM.xlsx-Sheet1-Unnamed_4

Genes (881): ABRAXAS2 ACADS ACAP2 ACAT1 ACOT7 ACOX1 ACTBL2 ACTN4 ADAM15 ADD1 ADGRG1 AFG2A AGPS AHCY AHCYL1 AIDA AIFM2 AIRIM AK2 AKAP12 AKAP8L AKAP9 AKR1B1 AKR1C4 AKR7A2 ALAD ALAS1 ALDH1A3 ALDH2 ALDH3A2 ALDH6A1 ALDH7A1 ALG2 ALKBH1 ALKBH6 AMACR ANKLE2 ANKRD49 ANXA2 ANXA3 ANXA6 AP1M2 AP2S1 APEH APEX1 APPBP2 APRT ARHGAP27 ARHGAP32 ARHGAP35 ARHGEF16 ARHGEF2 ARL2 ARL3 ARL8A ARL8B ARMC9 ARMCX3 ASCC1 ASH2L ASNS ASPH ATG101 ATG4B ATG9A ATP5PB ATPAF1 ATRIP AURKA BANP BAZ1A BAZ2A BCAM BCAR3 BCKDK BCL2L11 BCL2L13 BCL9 BKGD BLOC1S2 BLVRB BMI1 BOP1 BSG BSPRY BTF3 BUB1 BUB1B C11orf98 C12orf57 C5orf22 C5orf24 C7orf25 CABIN1 CALB2 CAMK2D CANX CAPG CAPN2 CARS1 CASKIN2 CAT CAV2 CBARP CBX3 CBX5 CCDC12 CCNH CCNK CCNL2 CD59 CD63 CDC26 CDC42 CDK18 CDS2 CEP290 CERS2 CERT1 CETN2 CFDP1 CFL1 CHCHD2 CHCHD4 CHID1 CHMP4A CHORDC1 CHP1 CIAPIN1 CKAP4 CKMT1A CLINT1 CLIP2 CLP1 CLPX CLU CLYBL CNBP CNN3 CNNM2 CNOT2 CNOT6 CNPY2 CNPY4 COA7 COIL COL9A3 COPE COQ5 CORO1A COX15 COX17 COX5A COX5B COX6A1 COX6B1 COXFA4 CPEB4 CPOX CPSF3 CPSF6 CRABP2 CRIP2 CRIPT CRKL CRNKL1 CSE1L CSNK1A1 CSNK2A1 CSNK2A2 CSRP1 CSTF3 CTSL CUL2 CUL4A CWC15 CWC27 CYP4F11 CYP51A1 CYRIB CYTH2 CZIB D2HGDH DAP DAP3 DAZAP1 DCAF1 DCBLD2 DDAH2 DDHD1 DDOST DDX1 DDX21 DDX23 DDX39A DDX3X DDX52 DDX55 DENND10 DENR DERL1 DHRS7 DHX33 DHX57 DIMT1 DNAAF5 DNAJB4 DNAJC3 DNAJC30 DNHD1 DPP9 DST DTNBP1 DUSP12 DUSP4 DUT DVL2 DYNLRB1 E2F4 ECH1 ECHS1 EEF1G EGFL7 EHD1 EHD2 EIF2S3 EIF3D EIF3E EIF4EBP2 EIF4G1 EIF4H EIF5 EIF5A EIF6 ELMOD2 EMC9 ENDOG ENO1 EPB41L4B EPHX1 EPS8L1 ERCC3 ERF ERLIN1 ERMP1 ERP29 ESYT2 ETFA EZH2 F11R FABP5 FAHD2A FBXO30 FCHSD2 FECH FEM1B FER FHOD1 FIGNL1 FKBP10 FLII FLNB FLOT2 FNBP4 FNDC3A FOXJ3 FRS2 FSCN1 FSD1 FTL FTSJ3 FUBP3 FUCA1 FUNDC2 G2E3 G6PD GABARAP GAK GAL GAMT GARS1 GATAD2A GATAD2B GATC GATD1 GCDH GCLC GCLM GDA GDPD1 GEMIN6 GEMIN8 GFM1 GFPT1 GINS3 GIT2 GLOD4 GLRX GMFB GNAI1 GNAI2 GNAS GOLGA5 GON7 GPAT3 GPC1 GPCPD1 GPD1L GPI GPX1 GPX4 GSDMD GSN GSR GSS GSTM4 GTF2B GTF2H3 GTF3C3 GTF3C5 GULP1 H2BC14 HBS1L HDHD5 HELZ2 HIKESHI HK2 HM13 HMBS HMGA2 HMGB1 HMGCL HMGN3 HMOX1 HNRNPA1 HNRNPA2B1 HNRNPA3 HNRNPH1 HNRNPL HNRNPU HNRNPUL1 HOMEZ HROB HSF1 HSPA13 HSPA4L HTATIP2 HYOU1 IAH1 IBTK IDH2 IDH3B IL17RA ILF2 INPP4B IPO7 IREB2 IRF2BP2 IRF6 IRS2 ISCA1 ISCA2 ISG20L2 ITGAV ITPRID2 JADE2 JAGN1 JMJD7 KAT14 KBTBD4 KCTD2 KCTD21 KDM1A KGD4 KIAA1217 KIFAP3 KNSTRN KPNA6 KRT7 KRTCAP2 KTI12 KYAT3 L3MBTL2 L3MBTL3 LAMB1 LANCL1 LARS1 LDB1 LENG1 LENG9 LETM1 LGALS1 LIG3 LIG4 LIMA1 LIMS1 LMAN2L LPCAT2 LPP LRCH3 LRRC58 LRRC59 LRWD1 LSG1 LSM6 LSM8 LTBP3 LUC7L3 LYPLA1 MACF1 MAD1L1 MADD MAIP1 MAP2 MCCC2 MCM4 MCM5 MCTS1 MDH1 ME1 MED12 MED14 MED24 MED26 METAP1 METAP1D MEX3D MFAP1 MFF MGME1 MGST1 MGST3 MINPP1 MOCS2 MOGS MON2 MORC3 MOSPD2 MPC2 MPRIP MRI1 MRM2 MRPL1 MRPL40 MRPL44 MRPS10 MRPS18C MRPS21 MSI2 MT-ND2 MTERF3 MTIF2 MTMR14 MTPN MTRR MTUS1 MYL6 MYO1B NAA35 NADK NAGA NAPA NAT14 NCKAP1 NCKAP5L NCOA7 NCSTN NDC80 NDUFA13 NDUFA8 NDUFAF1 NDUFB11 NDUFS2 NDUFV2 NDUFV3 NECAP1 NELFB NFATC3 NFIC NFYB NFYC NKIRAS1 NME2 NME7 NOC3L NOC4L NOL6 NOLC1 NONO NOP16 NOP58 NOTCH2 NPLOC4 NPM3 NQO1 NR2F1 NRAS NSUN5 NT5C NTPCR NUDT2 NUDT3 NUDT6 NUP153 NUP205 NUP210 NUP214 NUP88 NUP93 NUTF2 NXN NXT1 OARD1 OAT OGDH OSBPL7 OSER1 OTUB2 OTUD4 OXR1 P4HA2 P4HTM PABIR2 PABPN1 PACC1 PACSIN1 PAICS PAK1IP1 PAM PAPSS1 PARK7 PAXX PBDC1 PC PCGF2 PCK2 PCNP PCYOX1L PDAP1 PDCD4 PDCD5 PDHA1 PDLIM2 PDLIM5 PECR PEPD PEX6 PFDN1 PFDN2 PFKFB2 PFKFB4 PFKL PFKM PGD PHF13 PHF5A PHKB PHLDB2 PHPT1 PI4K2A PIAS4 PIGK PIK3CB PIK3R4 PIR PKM PKN3 PKP2 PLCG2 PLD2 PLEC PLEKHG5 PLOD1 PLS1 PMPCA PNPO POFUT2 POLR1H POLR2B POLR2G POLR2I POLR3B POLR3K POM121 POP1 PPAT PPCS PPIA PPIL3 PPL PPP1R12C PPP1R13B PPP6C PPT1 PRDX3 PRKAR1A PROS1 PRPF8 PRPS1 PRPSAP1 PRR5 PRSS3 PRXL2A PRXL2B PSMB3 PSMB5 PSMB9 PSMC4 PSMD10 PSMD12 PSMD13 PSMD6 PSME3IP1 PSME4 PTGES3 PTGR1 PTPN12 PTPN6 PTPN9 PUM3 PURA PWP2 PWWP2A PXN PYCR3 QTRT1 RAB10 RAB11A RAB12 RAE1 RAPGEF2 RAPGEF6 RAVER1 RB1 RBFOX2 RBM12B RBM3 RBP1 RESF1 RGCC RHOA RIC1 RIOX2 RNF141 RNF2 RNF220 RNH1 RPL11 RPL3 RPL36A RPL36AL RPL37A RPL7 RPLP2 RPS27A RPUSD4 RRAS RREB1 RRN3 RSL1D1 RSPRY1 S100A10 SACK1H SAMD1 SAV1 SCLY SCYL1 SDAD1 SDCBP SDCCAG8 SDHA SEC22B SEC23A SEC23B SEC61A1 SEC61G SEL1L SELENOM SENP2 SERBP1 SERPINB7 SERPINH1 SESN2 SF1 SF3A3 SH3BP5L SHCBP1 SIGMAR1 SIN3B SLBP SLC16A3 SLC1A5 SLC25A25 SLC25A3 SLC25A6 SLC2A1 SLC3A2 SLC7A5 SMARCA5 SMC4 SMC6 SMG8 SMIM11 SMNDC1 SNRNP27 SNX5 SNX8 SORBS3 SPATS2L SQSTM1 SRI SRP19 SRP54 SRP68 SRP9 SRPK1 SRSF2 SRXN1 SSNA1 SSR1 STAG2 STIL STK26 STK32C STK39 STMN1 STOML2 STT3A STUB1 SUCLG1 SULT1A3 SUMO1 SUN1 SURF1 SUSD2 SYAP1 SYNCRIP TAF6L TAMM41 TASP1 TBC1D15 TBC1D22A TBC1D4 TBCB TBCE TBK1 TCF20 TCF7L2 TCHP TDP2 TDRD3 TERF2IP THAP12 THOC1 TIMM22 TIMM44 TIMM50 TIMM8A TINF2 TK1 TKT TLE3 TLK1 TMED2 TMEM106B TMEM167A TMEM201 TMEM223 TMEM70 TMSB15A TMSB4X TMTC3 TMX3 TNIK TNPO1 TNPO3 TNS3 TOMM34 TOP2A TOR1AIP2 TPM3 TPM4 TPPP TPRKB TPRN TPX2 TRAM1 TRERF1 TRIM11 TRIM14 TRIM16 TRIM33 TRIM36 TRIM56 TRMT5 TRNT1 TSC1 TSLIG3B TSPO TTC1 TTC17 TTC27 TTC8 TUBA1A TUBAL3 TUBB6 TUBE1 TUT1 TUT7 TWNK TXNRD1 TXNRD2 UBA2 UBAP2L UBE2I UBE2J1 UBE2L6 UBE2O UBE4A UBE4B UBL4A UBQLN4 UBR5 UBTF UBXN4 UGDH UHRF1 UQCR11 UQCRH URB1 USP11 USP3 USP30 USP7 UTP11 UTP20 UTP4 UTP6 UXS1 VAPA VAV2 VDAC1 VKORC1L1 VMA22 VPS25 VPS28 WAPL WBP4 WDFY1 WDR43 WDR54 WDR7 WDR70 WIPF2 WIPF3 WRAP73 WRN WTAP WWP2 XPC XPNPEP1 XPO1 XYLB YARS2 YTHDC1 ZBED5 ZBTB2 ZBTB8A ZC3H4 ZFYVE9 ZIC2 ZNF16 ZNF428 ZNF48 ZNF689 ZNF827 ZNHIT3 ZNHIT6 ZSCAN21 ZSCAN25 ZW10
Column: 41467_2026_78024_MOESM12_ESM.xlsx-fig_6_d-Unnamed_1

Genes (45): ABCC1 AKR1B1 BLVRA BLVRB CBR3 CUL3 EPHX1 FECH FTH1 FTL G6PD GCLC GCLM GGT1 GSR GSTM4 GSTO1 GSTP1 GSTT2 HMOX1 IDH1 KEAP1 MAFF MAFG ME1 MGST1 NQO1 NQO2 PGD PGLS PIR PRDX1 PRDX6 SLC3A2 SOD1 SOD2 SQSTM1 SRXN1 TALDO1 TKT TXN TXN2 TXNRD1 TXNRD2 UGDH
Column: 41467_2026_78024_MOESM12_ESM.xlsx-fig_6_d-Unnamed_13

Paper: PMC13720011
